Paper: PMC9663480
Gene lists read by software from the paper's tables and supplementary files (Rummagene). Names were converted to human gene symbols, whatever the organism studied; row order is not kept.

Column: fonc-12-1040112.nxml--Gene_id
Caption: groups, the top ten down-regulated DEGs and top ten up-regulated DEGs were listed ( **Table 1**)  Top 10 downregulated mRNAs and 10 upregulated mRNAs in cachectic group compared to non-cachectic groupHECTD2-AS1FGGY-DTG0S2CA14OR1D5OR2F2GOLGA6L7GATMCDH20MIR4441NNMTS100A8SNORA11IER5DUSP1PFKFB2SNORD35ALAPTM5RNF138P1NUDT4
Genes (17): CA14, CDH20, DUSP1, FGGY, G0S2, GATM, GOLGA6L7, HECTD2, IER5, LAPTM5, NNMT, NUDT4, OR1D5, OR2F2, PFKFB2, RNF138, S100A8

Column: fonc-12-1040112.nxml--Gene_name
Genes (14): CA14, CDH20, DUSP1, G0S2, GATM, GOLGA6L7, IER5, LAPTM5, NNMT, NUDT4, OR1D5, OR2F2, PFKFB2, S100A8
